Source: Rummagene, which extracts columns of genes from supplementary tables. Genes are given as human symbols even where the study used another organism, and not in the table's order.

Genes (9): ATXN1, C9orf72, DMPK, FMR1, FXN, HTT, NOTCH2NLC, PABPN1, RFC1
Column: 13059_2026_4210_MOESM1_ESM.xlsx-Table_S8-Table_S8_Samples_with_pathogenic_expansions_and_or_orthogonal_molecular_testing_from_Stevanovski_et_al_Sci_Adv_2022

Paper: PMC13732984
